Paper: PMC11525966
Gene lists read by software from the paper's tables and supplementary files (Rummagene). Names were converted to human gene symbols, whatever the organism studied; row order is not kept.

Column: 41598_2024_74206_MOESM1_ESM.xlsx-Myofibroblast_Gene_Set-Geneid
Genes (98): SMAD7 MECP2 HMOX1 HGF NFKBIA PDGFB MKI67 BMP4 EDNRA S1PR2 LOX STAT3 P2RY6 VWF CDH5 CCND1 VCL MFAP4 MYH9 PLIN2 JAG1 CLIC2 SDC1 EGR1 PDGFD PELP1 TAGLN PDPN SMTN IGFBP5 SERPINE1 MPV17 ACTA2 BMP2 APOE KCND2 P4HA2 EWSR1 CTNNB1 GLB1 ID1 NOTCH3 MMP2 CYGB LMCD1 ICAM1 CFL1 IGF1 MTOR PTPRU HAS2 MMP14 STX2 ACTA1 NRAS HMGB1 MET MCAM PLAU FGF10 SMAD2 WNT5B LUM MYLK SPP1 TIMP2 HBEGF DCN TFG S1PR3 COL14A1 ITGB1 CLTC HDAC4 IL33 PDGFRB ACTG1 JUND TPM3 TPM4 THBS2 AEBP1 BSG FBLN2 FMOD CREG1 ID2 PCNA ACTB SMAD6 NOTCH1 FST TSC2 MBNL3 SEC31A LTBP2 NDN MMP11

Column: 41598_2024_74206_MOESM1_ESM.xlsx-ECM_Gene_Set-Geneid
Genes (159): CTSB HCFC1 COL15A1 SDC1 EFEMP1 FREM1 WNT16 FNDC1 SERPING1 CTSO TNXB THBS4 CHRDL1 LOXL2 NTNG2 ANXA2 SNED1 KAZALD1 FGF18 EGFL6 ADAM22 CSPG4 WNT5B P4HA1 CSTA LOXL3 CCN3 FGF9 HTRA3 IGFBPL1 IL17B ADAMDEC1 GDF10 TNFSF4 AEBP1 ANXA6 SBSPON CCN4 EMILIN2 TNFSF13B CRIM1 SPON1 ADAMTS13 PLXNB3 LUM VWA5A SULF2 MMP11 HGF LIF CILP SERPINA3 IL7 ITIH5 OGFOD1 SRPX2 SEMA3C MEGF6 VEGFB FBN2 COL14A1 BMP2 P4HA2 WNT4 SFRP2 PRG4 SEMA4F SCUBE1 SRGN NDNF MFAP2 PLOD2 COL16A1 OGN SERPINE1 PCOLCE TIMP2 SVEP1 HYAL1 SPOCK1 MFAP4 C1QTNF6 FBLN1 IGF1 PRELP CTSL ADAMTS6 PLXNA4 FLG MMP14 S100A16 CTSA MMP27 ANGPTL2 SEMA4C ADAMTS9 ADAMTS5 EMCN BMP4 GDF15 LMAN1 PLXNA3 IL11 FGF13 CST6 FMOD BRINP2 FST MGP PLXDC2 PDGFB MEGF8 NRG1 CTSK PCSK5 FGL2 DCN SERPINB9 FGF5 PDGFD FGF10 F7 MMP15 THBS2 TNFSF12 CLEC2B SPP1 MMP2 VWF MDK FBLN2 ADAMTS3 IL1RN HBEGF ELANE LTBP2 FLT3LG GLDN IL12A CST3 PAPPA2 EGLN1 LOX WNT2 SERPINF1 LAMC3 FRAS1 CTSD CTSF COL21A1 ADAMTS15 PLOD1 PLAU SEMA7A GDNF IGFBP5 NTF3 IGSF10 SMOC2

Column: 41598_2024_74206_MOESM1_ESM.xlsx-Wnt_beta-Catenin_Myc_Signaling-Geneid
Genes (20): CCND1 HPRT1 GAPDH RPL13A PORCN CSNK1D WNT2 WNT16 FZD4 MYC CCN4 FZD6 PPP2CA DVL2 EP300 CTNNB1 WNT4 DAAM1 WNT5B ACTB
